Gene lists read by software from the paper's tables and supplementary files (Rummagene). Names were converted to human gene symbols, whatever the organism studied; row order is not kept.

Genes (10): CCL20, CCL5, CD40LG, CRP, CXCL8, GZMB, IL1R1, IL33, TLR3, TSLP
Column: Table3.DOCX-1-Gene
Caption: Click here for additional data file

Genes (11): CEBPB, EP300, FOXA1, FOXA2, GATA2, HDAC2, NFIC, NR2F2, RCOR1, RXRA, TEAD4
Column: Table3.DOCX-4-TF
Caption: Click here for additional data file

Genes (7): CCL20, CCL5, CD40LG, CRP, IL1R1, IL33, TSLP
Column: Table3.DOCX-4-mRNA
Caption: Click here for additional data file

Paper: PMC10009156
